Source: Rummagene, which extracts columns of genes from supplementary tables. Genes are given as human symbols even where the study used another organism, and not in the table's order.

Genes (6): NRAS, RAF1, PTPN11, RIT1, HRAS, BRAF
Column: Table1.docx-1-Gene

Paper: PMC12643386
